Paper: PMC11988167
Gene lists read by software from the paper's tables and supplementary files (Rummagene). Names were converted to human gene symbols, whatever the organism studied; row order is not kept.

Column: cancers-17-01082.nxml-Table_1-Gene
Genes (5): BRAF, EGFR, MYC, PIK3CA, ERBB2
